Paper: PMC6902447
Gene lists read by software from the paper's tables and supplementary files (Rummagene). Names were converted to human gene symbols, whatever the organism studied; row order is not kept.

Column: 12864_2019_6269_MOESM7_ESM.xlsx-Orthologue_regulation-Unnamed_6
Caption: D. discoideum when challenged with L. pneumophila and M. marinum (see above) (Additional file **7**)  Additional file 7. Identified human orthologues for D. discoideum genes regulated in response to infection by mycobacteria, L. pneumophila or both. Gene IDs, regulation and KEGG pathway analyses for orthologous genes
Genes (991): TNXB, MOSPD2, GBE1, HINT2, AKR1B10, TENT2, CTSV, CYB5A, SMYD1, FKBP1B, POLR1B, GSTT2B, SLC22A6, SDAD1, NTMT2, KCND1, ALDH1A2, NMD3, NAA16, SPATA13, ELOVL4, TRIM43, PLEKHG4B, LYZ, PMM1, SLC23A1, THOC2, TRIM4, TIGD7, CYP3A43, MRPL9, ABCC11, ZNF598, ERMAP, TRIM68, HARS1, RHEBL1, SSH1, RAB8A, CYP3A5, NUDT6, HSD17B2, RBMXL2, RGS8, EIF2B5, TRMT112, TPI1, RPS29, VWA5A, TSR1, TRPT1, KCNA7, PLCD3, FER1L6, MRPL52, TBC1D14, CHMP2A, ESYT3, ACTL9, STAT5B, VPS37A, SMPD1, RBM3, POLR2H, FBLL1, ACSM2B, ACTRT3, RRAS2, CYP4A22, MDN1, METAP1, NOP14, DIO1, CTPS1, VAMP2, CTSB, SEC61B, C6orf58, RPS28, PDCD11, TARBP1, SOD1, FMO1, ACTA1, SLC25A37, TP53I3, BTN3A3, ACTG1, MUC5AC, POLRMT, HNRNPCL3, PAH, GAA, PLA2G4C, DCAF13, GCA, KCND2, PLPP4, PSAPL1, ABCC12, LYZL4, HSPA2, CNFN, NDUFA2, SCARB1, LSS, DDX54, KCNA4, CENPB, NOP2, MTHFD1, RPS27, HSPA1B, ANKRD13D, ACSM5, NOP10, IPO4, SLC3A1, DPH5, SAT1, PIWIL3, MAOB, PUM3, PDE9A, NPC1, CRYZ, RASAL2, CYP4Z1, VAMP1, HNRNPCL1, UBE2J2, GNAO1, GAR1, SBSN, LENG9, ABCB10, BTNL3, MRPL3, EFL1, ARHGAP25, HSD17B6, RHCG, SOS2, SMYD2, BUD23, ACLY, ARRDC4, BRD9, RPEL1, KTI12, PITRM1, PTGES3L, RAB13, HSPA8, SLC44A5, PGLS, DDX27, TRIM21, MITD1, UQCRFS1, TARS1, IARS2, CLPB, RTCA, SCD5, DUS1L, ATIC, TRIM39, ZNF622, CDCA7L, CHMP1A, KIF5A, SHMT1, RBMX, RPE, POLR1C, OTOF, GFM1, MYG1, KIF5C, RFPL1, PRODH, ARIH2, PLEK2, PES1, RGS10, TM2D1, FANCL, TMEM50A, ARHGAP22, MECR, IGF2R, MID2, AIFM2, ADAP1, NOC3L, AKR1B1, WDR74, RARS2, IPCEF1, CLP1, MALSU1, PHGDH, GMPS, HINT1, KCTD14, MANBA, RGS21, GLB1, HEXA, RBMY1E, BMS1, EXD2, POLR3H, RPL12, CYP4A11, AKR1B15, SNRNP200, FUCA1, TRIM61, GNAZ, ECH1, VTA1, ATG9B, CHD1, PCMT1, HPRT1, BTN3A1, ANKRD13A, RAC2, PANK2, TMEM120B, DAGLB, RHBG, RDH5, ARID2, ARHGEF4, DTWD1, RNF114, UBC, XRN1, CYP4F2, MYO1A, ZSWIM7, CDS1, NAXE, SLIRP, SGPP2, BTNL8, CDS2, SMG1, RHEB, FMO5, TRIM43B, LYRM1, CDA, PI4KA, CHMP5, SETD3, CES2, NAA15, SUCLA2, ZNFX1, PIF1, YRDC, ANKRD55, PKD2L2, TRIM64C, ACTRT1, YPEL5, ZNRF1, TIGD6, RPL37A, ACSM3, PIWIL1, SHQ1, MAT1A, SCD, PDCD6IP, TRIM31, FBXL2, OTUD3, RGS13, RPL36A, DUSP12, RABIF, PLA2G4E, RPF1, DDX42, MPHOSPH10, CYP4F11, TIMM10, IMPA1, SAT2, RNF181, YPEL3, TARS2, HSPA1L, FASN, TRIM15, HPGDS, CYP4B1, TRNT1, PANK3, SLC35F2, NIBAN1, CYP4F3, PEF1, CORO7, CAPSL, BTBD19, MSRB2, WDR12, CTPS2, AAMP, SLC11A2, GNAI3, RAP1B, ABCA3, ADPRH, VWDE, MUC6, MRPL46, PFAS, SLC30A1, HEXB, MAK16, POTEE, SLC2A3, TRIM62, WDR18, PSMD9, SRI, TRIM22, DDX47, RALY, PIWIL4, CTSD, CD36, PGC, PDHA2, GLB1L2, IDUA, SATL1, GCH1, ADGRE3, TESK2, DDHD1, RBBP8NL, NDUFAF7, HOOK1, CHAF1B, SHOC2, METTL17, TRIM49, NOX4, TRIM49C, NTMT1, PLPP5, SMAP1, PDHB, RFPL4A, AGAP6, PKD2L1, CCT2, FMO2, PLCD1, RAB8B, SLC7A1, SLC22A9, KCND3, RBMY1A1, VAMP3, TSLIG3A, TRIM5, TCF25, CHMP4C, NELFB, UTP14A, PLA2G4D, TMPPE, STAT1, GNAT2, KCNA6, TRAF2, STK24, TSFM, RPL31, KCNA5, POLB, TRAF4, SLC22A24, RGS18, ADGRL3, ATP5F1E, TBL3, ADGRL1, ARID3C, EDF1, HNRNPC, G6PD, DUSP9, UTP18, ASNS, CPNE8, RBMY1D, KCNA2, PRDX5, CES5A, NPHP3, TRIM64B, FDPS, ATG9A, CMSS1, RNF125, EIF6, PGA5, YPEL4, VPS28, CCNY, TIAM2, TRAP1, RNASET2, LEPROTL1, POLR1H, RPL23, HNRNPCL2, ACTA2, HSPBP1, SLC22A10, AADACL4, SLC7A3, BPHL, AADACL3, RGS2, RGS5, STAT2, ACACA, NIFK, CARS1, ZNRF2, RPL21, STAMBPL1, GABARAPL2, POLR1F, FBXL20, DAGLA, SLC7A2, RFPL3, MAOA, ALDH3A2, DIS3L2, MUC5B, PTGR2, RCOR2, SLC26A5, HERC4, TMEM50B, CMBL, SLC7A14, ALDH1B1, TREH, WARS1, HNRNPCL4, LDAH, CTU1, NAGLU, RALYL, NSA2, SLC44A2, TRIM64, STAMBP, ACSM1, CAPS, A1CF, FMO3, SMAP2, VPS4A, MSTO1, ASAH2, RAP1A, RPS16, NEMF, TRIM38, TOP2B, CCDC86, CEP41, PMM2, CHMP4B, SMYD3, TLCD4, ALKBH8, ADAP2, GNL3, RAC1, DHRS9, TPH1, SLC23A3, SPATA20, CCNYL1, HOOK2, ANKRD65, TRIP4, HSPA1A, BRD7, RBM28, YJEFN3, BYSL, GRWD1, TPH2, SLC2A2, TRIM11, PHYH, EIF3I, HARS2, TRIM49B, SLC23A2, COX17, TYW5, WDR46, ABCG4, CYP4F22, MGLL, MUC2, TARS3, RBMY1B, LAMB1, JMJD6, DARS2, SLC25A4, LETM1, KCTD18, PTGES3, AADAC, GTF2F2, CARS2, TRIM49D1, TRIM77, POLA2, DDI1, CLPTM1, FAU, MVP, TRIML2, RGS17, BTBD9, ARID3B, SYNGAP1, SGPP1, RRS1, PRPS2, FKBP1A, NEK6, ARHGEF9, PRICKLE4, MPV17, GNAI1, ELOVL2, POFUT3, MAT2A, NGDN, SLC11A1, GNL3L, ACTG2, MRPL12, SLC30A10, RPL39, DLD, DHRS4L2, DHPS, TRIM6, GART, RFPL4AL1, BRAP, PTS, EBNA1BP2, IPO7, ACSF2, PMPCB, IMPA2, ACACB, RNF166, TRIM75, TRIM48, CYCS, PANK1, NADK, YPEL2, SNRPD3, DGAT1, MAEA, RAC3, GRPEL1, MCF2, PPID, DDX56, ERCC3, ZPR1, GTPBP1, CAD, VAMP4, RPL39L, RTRAF, NEK7, TMEM256, RNF10, ABCC10, GNAT1, DAB2IP, RABEPK, FMO4, SIDT1, UTP20, TRMT44, BDH1, RAB29, SMPDL3B, REN, PRODH2, PRTFDC1, GLB1L3, ARIH1, STK26, SLC25A19, DDX10, ELOVL3, TAT, PIR, BRIX1, ALDH1A3, RAD1, CYP3A7, NAA20, ESYT1, STAT5A, CPNE9, PDE12, SBDS, ESF1, RRP9, CEBPZ, AADAT, STAT4, PPTC7, TINAG, PDHA1, STK25, CCDC157, WIPI1, KLHDC3, ZFAND5, UTP14C, DDX24, NAPSA, PRPS1, NOX1, SLC25A31, TCP1, HSPB6, RIOK1, SLC25A6, SLC26A6, KIN, LASP1, ACOT9, TRIM13, RTCB, NOP56, CTSL, TIGD4, DUSP16, RPL36AL, ADGRL2, ILRUN, GCN1, EIF3J, STAT6, ACTRT2, XRCC2, DDX1, SMPDL3A, GPCPD1, AADACL2, KYNU, PKMYT1, CYB5B, APIP, LYAR, ACSM4, NIBAN3, ANKZF1, ACTC1, NIP7, HERC3, M6PR, TRIM34, RGS19, TRIM60, PLA2G4A, OGFOD2, MRPS9, ALDH3B1, BPNT1, CES1, ALLC, RAB32, VAMP8, PTGR1, DDX18, ZNF511, NCEH1, ZFAND1, LDHD, THG1L, PSAP, WASHC2C, SELENOI, KDSR, PANK4, RCOR1, TST, SLC25A5, RPF2, WDR36, LEPROT, BROX, PLA2G4F, PWP2, PDCD6, PPCS, SLC71A2, IL4I1, DROSHA, GSTT2, RFPL2, CHD2, MFSD11, AKR1A1, RDH16, SLC2A4, ATG12, HDDC3, MID1, SOS1, RBMY1C, NAT10, POFUT4, SLC22A8, JRKL, ALDH1A1, CYP4F8, TRIM27, SARAF, BOLA1, ACTBL2, TMEM63A, EIF3L, CCT6B, GRPEL2, PLA2G4B, DBNDD2, GTF2H5, RNF14, AIMP1, ARID3A, GNAI2, RPS27L, SLC22A12, RBBP8, RHAG, ETF1, PAICS, NOC2L, LTN1, UBE2O, TSEN34, POLR1A, GRHPR, ASCC2, DNM1L, ICMT, MTHFD1L, VPS4B, TNC, RGS16, SCARB2, CLCN7, PGA4, CYBB, LAMB4, POLK, SPOUT1, ACSM6, SIDT2, RIOX1, SLC75A1, ABCG8, GLDC, AGAP4, SLC22A7, DDX52, SLC26A4, BOP1, RBMXL3, ABCC5, LCLAT1, SLC2A9, SLC35F1, SLC7A4, MTHFR, NPC1L1, MSRB3, MUC19, SLC25A28, NMRAL1, PKD2, FBP1, CYP3A4, SNU13, ASCC3, PLEK, PRPS1L1, WDR3, GABARAPL1, NAAA, SEH1L, KCNA10, RFPL4B, APMAP, RBMXL1, RAB38, ARHGAP24, SLC25A20, GAS7, NAE1, ELOVL1, IGHMBP2, CCDC93, POLL, ERI1, RRP12, GALE, TESK1, GLB1L, IDH3A, LARS1, PGA3, HSPA6, GTF2E2, CTSE, RRP36, RS1, SLC22A11, CYP4X1, RAB10, MYBBP1A, SLC35G1, MRPS18C, SLC2A14, TSLIG3C, TRIML1, MRTO4, GFM2, ATG5, RASAL3, IVD, ALDH3B2, NLE1, TRIM10, ELOVL7, KCTD9, ZFAND6, TOP2A, TRIM58, ARRDC2, CHDH, DDI2, TMEM63B, SQOR, TMEM63C, SSB, FBL, AKAP7, CCT6A, TRIM51, SLC22A25, ALDH2, EXOSC2, STAT3, TRIM26, ELAC2, VCL, YPEL1, KIF5B, ESYT2, ACSM2A, TBC1D12, HOOK3, SERGEF, GTPBP4, TRIM73, SLC2A1, DIO3, UBB, DUS2, PDIA4, ASAH1, CNKSR2, IPO8, FBP2, KCNA3, LITAF, NIBAN2, GABARAP, PLCD4, SDR9C7, GSR, WDR86, WDR43, TRAF6, NGB, DHRS4, UQCRC1, MPI, MRRF, ANKHD1, MPST, NOX3, PRPF6, SLC71A1, RGS4, TATDN2, WASHC2A, MKI67, ANKRD13B, PPIG, UMPS, CDCA7, TMA7, GSTT1, TSR2, CIRBP, RGS1, SAV1, RPL30, EPRS1, IST1, CPNE5, CYP4F12, KCNA1, AGMO, CHMP4A, SZT2, ABRACL, RPL34, SLC22A14, PLAC8, CNKSR1, ALDH3A1, SHMT2, LAMB2, SLC44A4, CS, ELP3, LEO1, SYS1, DAP3, AGAP5, WIPI2, SYNCRIP, RCOR3, LYZL6, TSLIG3B, RGS20, GNAT3, TMEM120A, ELOVL5, RSL24D1, ACTB, ERCC2, RBMY1F, SSH3, HNRNPR, WIPF1, TRIM52, ADSL, LRR1, ARRDC3, SPACA3, ELOVL6, TRIM74
